Source: Rummagene, which extracts columns of genes from supplementary tables. Genes are given as human symbols even where the study used another organism, and not in the table's order.

Genes (20): CDH1, CXCL8, DNAI1, DNAI2, FOXA3, FOXJ1, IL6, MCIDAS, MYB, PIGR, RPL27, RPS13, RPS18, SNAI1, SNAI2, SPDEF, TJP1, TWIST1, VIM, ZEB2
Column: LSA-2023-02341_TableS2.docx-0-Gene

Paper: PMC10756916
